Paper: PMC10782590
Source: Rummagene, which extracts columns of genes from supplementary tables. Genes are given as human symbols even where the study used another organism, and not in the table's order.

Column: 13195_2023_Article_1378.nxml--Encoding_gene_ID
Caption: In this study, potential predictors were identified for **1**  Proteins showing a significant association with Alzheimer’s disease risk for their genetically predicted concentrations in plasmaTBCAS100A13DCKPSME1VARSPSG5USP21SURF1POLR1CTP53I11NRBP1CD200R1LAPBB2CDHR5TMEM59LAIMP1MED4CRYZL1GSTM1XRCC4CFL1MAPKAPK5SULT1E1SPOCK1LRTM2ASPRV1PRH1FURINSLC9B2GCPRB4DYNAPCCNCCLEC4ECEACAM1ATP1A1C6orf226AXIN2TREML4CD55EVI2BTMIEAMBNCD84SCGB1C1KCNE2FAM20ASHISA3NPTX2LILRB2CTBSIGFL4PPBPMCFD2SLURP1SGCBRNF165PSD2ICOSSIRPAFKBP6CTSHCD33SERPINA9B3GNT1EMC4SIGLEC9SCIN
Genes (67): AIMP1 AMBN APBB2 ARK2C ASPRV1 ATP1A1 AXIN2 CCNC CD200R1L CD33 CD55 CD84 CDHR5 CEACAM1 CFL1 CLEC4E CRYZL1 CTBS CTSH DCK DYNAP EMC4 EVI2B FAM20A FKBP6 FURIN GC GSTM1 ICOS IGFL4 KCNE2 LILRB2 LRTM2 MAPKAPK5 MCFD2 MED4 NPTX2 NRBP1 PEX39 POLR1C PPBP PRB4 PRH1 PSD2 PSG5 PSME1 S100A13 SCGB1C1 SCIN SERPINA9 SGCB SHISA3 SIGLEC9 SIRPA SLC9B2 SLURP1 SPOCK1 SULT1E1 SURF1 TBCA TMEM59L TMIE TP53I11 TREML4 USP21 VARS1 XRCC4
